Paper: PMC10565876 (part 1 of 21)
Gene lists read by software from the paper's tables and supplementary files (Rummagene). Names were converted to human gene symbols, whatever the organism studied; row order is not kept.

Column: mmc2.xlsx-Feuil1-Gene_ID
Caption: Supplemental Table S2
Genes (54): AMBRA1, ATG16L1, BRWD1, CIAO1, COP1, CRBN, DCAF1, DCAF11, DCAF12, DCAF13, DCAF15, DCAF16, DCAF17, DCAF4, DCAF5, DCAF6, DCAF7, DCAF8, DDA1, DET1, DTL, EED, FBXW5, FBXW8, GRWD1, KATNB1, NLE1, NUP43, PAFAH1B1, PHIP, POC1B, PWP1, RBBP4, RBBP5, RBBP7, SKIC8, SMU1, SNRNP40, TLE1, TLE2, TLE3, TOR1AIP2, TRPC4AP, WDR12, WDR26, WDR5, WDR53, WDR59, WDR5B, WDR76, WDR82, WDTC1, WSB1, WSB2

Column: mmc2.xlsx-Feuil1-Uniprot_ID
Caption: Supplemental Table S2
Genes (55): AMBRA1, ATG16L1, BRWD1, CIAO1, COP1, CRBN, DCAF1, DCAF11, DCAF12, DCAF13, DCAF15, DCAF16, DCAF17, DCAF4, DCAF5, DCAF6, DCAF7, DCAF8, DDA1, DET1, DTL, EED, ERCC8, FBXW5, FBXW8, GNB2, GRWD1, KATNB1, NLE1, NUP43, PAFAH1B1, PHIP, POC1B, PWP1, RBBP4, RBBP5, RBBP7, SKIC8, SMU1, SNRNP40, TLE1, TLE2, TLE3, TRPC4AP, WDR12, WDR26, WDR5, WDR53, WDR59, WDR5B, WDR76, WDR82, WDTC1, WSB1, WSB2

Column: mmc6.xlsx-Feuil1-Cluster_1
Caption: Supplemental Table S6
Genes (12): ARG1, DSC1, DSG1, DSP, FABP5, JUP, KPRP, LGALS7, S100A7, S100A8, S100A9, SERPINB12

Column: mmc6.xlsx-Feuil1-Cluster_3
Caption: Supplemental Table S6
Genes (12): CCT2, CCT3, CCT5, CCT6A, GNB2, PFDN2, PFDN4, PFDN5, PFDN6, PPP4R1, TCP1, VBP1

Column: mmc6.xlsx-Feuil1-Cluster_4
Caption: Supplemental Table S6
Genes (31): ALDH18A1, ATP5F1A, CCT4, DHRS2, FBL, LDHB, MCM7, PDIA6, PHGDH, RACK1, RPL11, RPL13A, RPL18, RPL18A, RPL22, RPL23, RPL27A, RPL3, RPL5, RPL7A, RPL9, RPS11, RPS14, RPS15A, RPS3, RPS4X, RPS7, RPS9, TMEM33, TUFM, VDAC3

Column: mmc6.xlsx-Feuil1-Cluster_5
Caption: Supplemental Table S6
Genes (15): AIP, CLTC, COPS5, DNAJC7, FKBP4, GLMN, HSP90B1, MAGEB2, NUDC, NUDCD2, NUDCD3, PFAS, ST13, TTC4, VPS13C

Column: mmc6.xlsx-Feuil1-Cluster_6
Caption: Supplemental Table S6
Genes (22): ACACA, ACACB, ARL6IP4, CSTB, DVL1, EIF3D, FLNA, FN3KRP, FSCN1, GAPDH, KEAP1, LGALS1, MSRB3, PC, PCCA, PDIA3, PPP2R2A, PRDX2, TTN, TXN, TXNDC12, UQCRC1

Column: mmc6.xlsx-Feuil1-Cluster_7
Caption: Supplemental Table S6
Genes (42): AHDC1, ARID1A, BAZ2A, BAZ2B, BRCA2, CHD6, DDX17, DDX18, DKC1, GPATCH1, HIVEP1, KNL1, LUC7L3, NCOR2, NOP58, NPAT, POLA1, POLD1, POLH, RBBP6, RBM11, RBM14, RBM39, RCC2, RRS1, RSL1D1, SENP6, SETD2, SPEN, SRRM1, SRRM2, SRSF6, SRSF7, SSRP1, TCOF1, TOP2A, TXNL1, WRNIP1, ZC3H13, ZNF280C, ZNF532, ZNF608

Column: mmc4.xlsx-Cellular_localisation-Uniprot_ID
Caption: Supplemental Table S4
Genes (57): AMBRA1, ATG16L1, CIAO1, COP1, CRBN, DCAF1, DCAF10, DCAF11, DCAF12, DCAF13, DCAF15, DCAF16, DCAF17, DCAF4, DCAF5, DCAF6, DCAF7, DCAF8, DDA1, DDB2, DET1, DTL, EED, ERCC8, FBXW5, FBXW8, GNB2, GRWD1, KATNB1, NLE1, NUP43, PAFAH1B1, PHIP, POC1B, PWP1, RBBP4, RBBP5, RBBP7, SKIC8, SMU1, SNRNP40, TLE1, TLE2, TLE3, TOR1AIP2, TRPC4AP, WDR12, WDR26, WDR5, WDR53, WDR59, WDR5B, WDR76, WDR82, WDTC1, WSB1, WSB2

Column: mmc5.xlsx-AMBRA1-Prey; mmc5.xlsx-AMBRA1-PreyGene
Caption: Supplemental Table S5
Genes (461): AAK1, ABCF1, ABCF3, ABR, ACACA, ACACB, ACOT1, ACP2, ACTN1, AFG2A, AHNAK, AHNAK2, AHSA1, AIP, AKAP1, ALDH3A2, ALMS1, AMBRA1, ANKHD1, ANKRD17, ANKRD28, ANLN, ANXA2, APC, ARF3, ARFGAP1, ARFGAP3, ARHGAP29, ARHGAP5, ARHGEF10, ARID1A, ARNT, ARPIN, ATAD3B, ATG2B, ATP5F1B, ATP6V1A, ATXN2L, BAG2, BAG3, BCL9L, BRIP1, BUB1B, CACYBP, CALD1, CALM3, CAMSAP1, CAMSAP2, CAPZA1, CAPZB, CCDC25, CCDC85C, CCT2, CCT3, CCT6A, CCT7, CCT8, CCZ1, CD2AP, CDC37, CDK2, CDR2L, CEMIP2, CEP170, CFL1, CHAMP1, CHMP2B, CHMP5, CHORDC1, CIAPIN1, CIP2A, CKAP5, CLIC1, CLINT1, CLTC, CNDP2, CNN2, CNTN2, COL5A2, COMMD8, COPB2, COPG2, COPS7A, CORO1B, CPLX1, CPSF3, CPSF6, CRK, CRKL, CROCC, CRYBG3, CSDE1, CSTF2, CTNND1, CTPS1, CTTN, CUL4A, CYLD, DBNL, DCP1A, DCP1B, DCTN1, DDA1, DDB1, DDHD1, DDX39B, DDX3X, DDX42, DDX5, DHX29, DLG5, DMD, DNAJB1, DNAJC7, DNMBP, DPYSL2, DPYSL3, DPYSL4, DSG1, DSP, DVL2, DVL3, DYNC1LI1, DYNLL2, ECD, EEF1A1, EEF1A2, EEF1D, EEF2, EFHD2, EFTUD2, EIF2A, EIF2S1, EIF2S2, EIF3B, EIF3F, EIF4A1, EIF4B, EIF4ENIF1, EIF4G2, EIF4H, EIF5, EIF5A, EIF5B, ELP4, EMSY, ENO1, EPHA2, EPRS1, EPS8L2, ERBIN, ERC1, ERH, ESYT1, EZR, FABP5, FAM91A1, FASN, FBXO30, FKBP4, FLNA, FLNC, FXR1, GCN1, GEMIN5, GGA3, GIGYF2, GLMN, GNL2, GPN1, GSDME, GTF2A1, H1-0, H1-2, H2AC11, H2BC18, H3C1, H4C1, HAS1, HAUS6, HBS1L, HCFC1, HDLBP, HGS, HNRNPA1, HNRNPD, HNRNPF, HNRNPH3, HNRNPK, HSP90AA1, HSP90AB1, HSPA1A, HSPA4, HSPA5, HSPA6, HSPA8, HSPB1, HSPH1, IFIT5, IFT172, IFT74, IGBP1, IL18, IP6K1, IPO7, IPO8, IRAK1, ITSN2, JMJD1C, JPT1, JUP, KARS1, KEAP1, KIAA1217, KIF5B, KIFBP, KLC1, KNL1, KPNB1, KPRP, KRT18, LARP1, LASP1, LDHA, LDHB, LGALS1, LIMA1, LIMD1, LPP, LRPPRC, LSG1, LYPLA2, LZIC, MACF1, MAD2L2, MAGEA4, MAGEB2, MAGED2, MAP1B, MAP4, MAP4K4, MAPT, MBD3, MCCC1, MDC1, MIF, MRE11, MRTFB, MSN, MTCL1, MTR, MVP, MYH9, N4BP1, N4BP2, NACA, NAP1L1, NAP1L4, NASP, NBAS, NCAPH, NCK1, NCOA2, NCOR2, NEDD8, NEK9, NELFCD, NES, NFKBIE, NIPBL, NONO, NSFL1C, NT5C2, NUDC, NUDCD2, NUDCD3, NUDT2, NUDT5, NUMB, NUMBL, NUP214, OGA, OSBPL9, PABPC1, PAICS, PAIP1, PALLD, PALM2AKAP2, PARP10, PARP4, PASK, PBK, PC, PCBP1, PCBP2, PCCA, PCM1, PCNP, PDAP1, PDLIM4, PDLIM5, PEA15, PELP1, PEX5, PFAS, PFDN2, PFN2, PGAM1, PHAX, PIH1D1, PIK3AP1, PKM, PLEC, PLEKHA5, PLIN3, POGZ, PPIA, PPID, PPP1R13L, PPP4R1, PPP5C, PPWD1, PRDX1, PRDX6, PREX1, PRPF8, PRRC2C, PSMD1, PSMD2, PSMD4, PSMD8, PTPN11, PTPN23, PUF60, PXN, RACK1, RANBP2, RANGAP1, RARS1, RELA, RPAP3, RPL18A, RPLP2, RPS2, RPS3A, RPS6KA1, RRAGB, RREB1, RTCB, RTF1, RTN4, RUVBL1, RUVBL2, SAFB, SAP30BP, SART1, SCML2, SDAD1, SEC16A, SEH1L, SERBP1, SF1, SF3B2, SF3B3, SH3KBP1, SH3PXD2B, SHC1, SIN3B, SIPA1L1, SLC25A5, SLK, SMG7, SMPD4, SNAP23, SNAP29, SND1, SNX1, SNX2, SON, SPAG5, SPMAP2, SRP68, ST13, STAT1, STAT3, STIP1, STK38, STMN1, STON2, STRAP, SUGT1, SWAP70, SYNE1, SYNE2, SYNPO, TACC3, TAF7, TAGLN2, TANGO6, TAOK3, TBC1D15, TBC1D8, TCF7L2, TCP1, TFCP2, TFRC, THUMPD3, TIPRL, TJP1, TLN1, TOMM34, TOR1AIP2, TOX4, TP53BP2, TPM3, TPR, TRIM25, TRIM56, TRIO, TRIP6, TSPAN18, TTC1, TTC4, TTC9C, TTF2, TUBA1B, TUBA1C, TUBA3E, TUBB, TUBB3, TWF1, TWF2, TXNL1, UBAP1, UBAP2, UBAP2L, UBC, UBE2M, UBE2O, UFD1, UNC45A, URI1, USP14, USP15, VBP1, VCPIP1, VIM, WDR43, WIPI1, WIPI2, WWOX, XRCC6, XRN1, YKT6, YTHDF2, ZBTB33, ZC3H14, ZC3H7A, ZMYM4, ZNF185, ZYX

Column: mmc5.xlsx-ATG16L-Prey
Caption: Supplemental Table S5
Genes (1745): AAGAB, AAK1, AARS1, ABCA13, ABCD3, ABCE1, ABCF1, ABCF2, ABCF3, ABHD14B, ABHD15, ABI1, ACACA, ACACB, ACBD3, ACOT1, ACTN1, ACTN3, ACTN4, ADAMTSL3, ADAR, ADD1, ADD3, ADGRB1, ADNP, ADSL, AFG2A, AFG2B, AFG3L2, AFTPH, AGBL5, AGFG1, AGPS, AGTPBP1, AHCTF1, AHCY, AHCYL1, AHCYL2, AHNAK, AHNAK2, AHSA1, AIMP2, AKAP1, AKAP10, AKAP12, ALDH3A2, ALMS1, AMIGO2, AMPD2, ANAPC1, ANAPC4, ANGEL1, ANK3, ANKHD1, ANKIB1, ANKLE2, ANKRD17, ANKRD28, ANKRD40, ANKRD50, ANKRD52, ANKS1A, ANLN, ANXA1, ANXA2, AP1AR, AP1G1, AP2B1, AP2S1, AP3B1, AP3D1, AP4E1, APBB1, APBB2, APC, APC2, APPL1, APPL2, ARAF, ARAP1, ARAP2, ARAP3, ARCN1, ARF3, ARF4, ARFGAP1, ARFGAP2, ARFGAP3, ARFGEF2, ARFGEF3, ARFIP1, ARFIP2, ARHGAP1, ARHGAP12, ARHGAP21, ARHGAP29, ARHGAP31, ARHGAP32, ARHGAP35, ARHGDIA, ARHGEF10, ARHGEF11, ARHGEF16, ARHGEF17, ARHGEF18, ARHGEF2, ARHGEF28, ARHGEF40, ARID1B, ARL13B, ARPC4, ARPIN, ASAP1, ASCC3, ASNS, ASPSCR1, ATE1, ATG13, ATG2A, ATG2B, ATG3, ATG5, ATG9A, ATN1, ATP5F1A, ATP5F1B, ATP6V1A, ATP6V1B2, ATP6V1G3, ATR, ATXN2L, AVL9, AZI2, BACH1, BAG2, BAG3, BAIAP2, BAIAP2L1, BAZ1A, BAZ1B, BAZ2A, BBS2, BBS7, BCAR1, BCAR3, BCAS3, BCCIP, BCL2L2, BCL9, BICD2, BIN1, BIN3, BIRC6, BLTP3A, BLTP3B, BNIP2, BOD1L1, BOLA2, BPIFC, BPNT1, BPTF, BRAP, BRIP1, BSDC1, BUB1B, BUB3, BZW1, C2CD4C, CACNA1A, CACUL1, CACYBP, CAD, CALB2, CALD1, CALM3, CAMK4, CAMSAP1, CAMSAP2, CAMSAP3, CAP1, CAPZA1, CAPZA2, CAPZB, CARD11, CARMIL1, CARMIL2, CARS1, CASP4, CASP8, CAST, CAV1, CAV2, CAVIN1, CBL, CC2D1A, CCDC102A, CCDC102B, CCDC124, CCDC138, CCDC14, CCDC174, CCDC18, CCDC183, CCDC186, CCDC22, CCDC25, CCDC43, CCDC47, CCDC50, CCDC6, CCDC66, CCDC77, CCDC85C, CCDC88A, CCDC93, CCNB1, CCNJL, CCNK, CCP110, CCS, CCSER2, CCT2, CCT4, CCT5, CCT6A, CCT8, CCZ1, CD2AP, CD44, CDC23, CDC37, CDC42BPG, CDCA3, CDK1, CDK17, CDK2, CDK5RAP2, CDKL3, CDR2L, CDV3, CELF1, CEMIP2, CENPH, CEP112, CEP131, CEP152, CEP170, CEP170B, CEP192, CEP250, CEP295, CEP350, CEP43, CEP44, CEP55, CEP63, CEP78, CEP85, CEP89, CEP95, CEP97, CFAP36, CFL1, CHD4, CHD6, CHD7, CHMP2B, CHMP4B, CHMP5, CHMP7, CHORDC1, CIAPIN1, CIC, CIP2A, CKAP5, CLASP1, CLASP2, CLCN7, CLEC16A, CLIC1, CLIC4, CLINT1, CLMN, CLTC, CLTCL1, CLUH, CNDP2, CNN2, CNN3, CNOT1, CNOT10, CNOT11, CNOT12, CNOT3, CNOT4, CNTRL, CNTROB, COBLL1, COG1, COMMD8, COPA, COPB1, COPB2, COPG2, COPRS, COPS3, COPZ1, COPZ2, CORO1B, CORO1C, CPLX1, CPNE3, CPNE5, CPNE8, CPSF2, CPSF3, CPSF6, CRACD, CRACR2A, CRK, CRKL, CROCC, CRTC1, CRTC2, CRYBG3, CSDE1, CSE1L, CSNK1A1, CSPP1, CSRP1, CSTB, CSTF2, CSTF2T, CTIF, CTNNA1, CTNNBL1, CTNND1, CTPS1, CTTN, CTTNBP2NL, CUEDC2, CUL2, CWC15, CWC27, CWF19L2, CXADR, CYFIP1, CYLD, DAB2, DARS1, DBN1, DBNL, DCP1A, DCP1B, DCTN1, DCTN2, DCTN4, DDHD1, DDI2, DDX10, DDX19A, DDX21, DDX39A, DDX39B, DDX3X, DDX42, DDX43, DDX5, DDX6, DENND4A, DENND4C, DENND5A, DENND5B, DEPDC1B, DHPS, DHRS2, DHX15, DHX29, DHX32, DHX36, DHX9, DIAPH1, DIAPH2, DIAPH3, DICER1, DIP2A, DIXDC1, DLG1, DLG5, DLGAP5, DMD, DMTN, DMXL1, DNAAF2, DNAH5, DNAJB1, DNAJC13, DNAJC7, DNM1L, DNMBP, DNMT1, DOCK6, DOCK7, DOK1, DPYSL2, DPYSL3, DPYSL4, DRG2, DROSHA, DSG1, DSG2, DSP, DST, DTX3L, DUS2, DUT, DVL1, DVL2, DVL3, DYNC1H1, DYNC1I2, DYNC1LI1, DYNC1LI2, DYNLL1, ECD, ECPAS, EDC4, EDF1, EEF1A1, EEF1A2, EEF1B2, EEF1D, EEF1G, EEF2, EEF2K, EFHD2, EFR3A, EFTUD2, EGFR, EHBP1, EHBP1L1, EHD1, EIF2A, EIF2AK2, EIF2B5, EIF2S1, EIF2S2, EIF3A, EIF3B, EIF3C, EIF3D, EIF3E, EIF3F, EIF3G, EIF3J, EIF3L, EIF4A1, EIF4A2, EIF4B, EIF4E, EIF4ENIF1, EIF4G2, EIF4G3, EIF4H, EIF5, EIF5A, EIF5B, ELAC2, ELFN1, ELFN2, ELMO2, ELOC, ELP4, ELP6, EMD, EML4, ENAH, ENDOD1, ENO1, ENSA, ENTR1, EPB41, EPB41L1, EPB41L5, EPG5, EPHA2, EPHA7, EPN2, EPPK1, EPRS1, EPS15, EPS15L1, EPS8L2, ERBIN, ERC1, ERC2, ERCC6L, ERO1A, ESF1, ESYT1, ETF1, EXOC1, EXOC3, EXOC4, EXOC5, EXOC6, EXOC6B, EXOC7, EZR, FAM107B, FAM114A1, FAM114A2, FAM120A, FAM135A, FAM161A, FAM171A1, FAM171B, FAM193A, FAM91A1, FARSB, FASN, FAT4, FBH1, FBL, FBXO30, FERMT2, FHIP1A, FHIP2A, FHL1, FHOD1, FKBP15, FKBP3, FKBP4, FLII, FLNA, FLNB, FLNC, FMNL1, FNBP1L, FNDC3A, FNIP1, FRYL, FSCN1, FTO, FUBP1, FUBP3, FUS, FXR1, G3BP1, G6PD, GAK, GAPDH, GAPVD1, GART, GBA2, GBF1, GCC2, GCN1, GCOM1, GEMIN5, GGA1, GGA2, GGA3, GIGYF1, GIGYF2, GIPC1, GIT1, GLI2, GLI3, GLMN, GMPS, GNB2, GOLGA2, GOLGA3, GOLGA5, GOLGB1, GORASP2, GPHN, GPHRB, GPN1, GPRASP2, GPRC5A, GPRC5C, GPRIN1, GRIPAP1, GSDMD, GSDME, GSK3B, GSPT1, GSPT2, GTF2A1, GTF2E1, GTF3C1, GTF3C5, GYG1, H1-0, H1-10, H2AC11, H2BC13, H2BC3, H3-4, H4C1, HACD3, HAT1, HAUS6, HBS1L, HCFC1, HDAC2, HDAC5, HDAC6, HDLBP, HEATR5A, HEATR5B, HEBP1, HECTD4, HELZ, HERC1, HGS, HINT1, HIP1, HIVEP2, HJURP, HK1, HLCS, HMCN1, HMMR, HNRNPA0, HNRNPA1, HNRNPA2B1, HNRNPA3, HNRNPD, HNRNPF, HNRNPH3, HNRNPK, HNRNPL, HNRNPM, HNRNPR, HNRNPU, HOOK2, HPS4, HPS5, HS1BP3, HSD17B10, HSP90AA1, HSP90AB1, HSP90B1, HSPA1A, HSPA4, HSPA5, HSPA8, HSPA9, HSPB1, HSPH1, HTT, HUWE1, IARS1, IBTK, IDH1, IFIT1, IFIT3, IFIT5, IFT172, IFT20, IFT57, IFT74, IGBP1, IGF2BP2, IGF2R, IL18, ILDR2, IMPDH2, INF2, INPP5F, INPPL1, IPMK, IPO11, IPO4, IPO5, IPO7, IPO8, IPO9, IRAK1, IRF2BPL, IRS1, ISG15, ISY1, ITGB1, ITGB5, ITPRID2, ITSN2, JCAD, JMJD1C, JPT1, JUP, KALRN, KANK2, KARS1, KATNA1, KATNAL1, KATNIP, KCNG4, KDM3B, KDM6A, KEAP1, KHSRP, KIAA0586, KIAA0753, KIAA1217, KIAA1671, KIDINS220, KIF11, KIF13A, KIF13B, KIF14, KIF15, KIF16B, KIF1B, KIF21A, KIF2C, KIF3A, KIF3B, KIF4A, KIF5B, KIF7, KIFBP, KIFC3, KIRREL1, KIZ, KLC2, KLC3, KNL1, KNTC1, KPNA1, KPNA3, KPNB1, KPRP, KRI1, KRT18, KTN1, KXD1, LAMA1, LAMB1, LAMTOR1, LARP1, LARP4, LARS1, LAS1L, LASP1, LAT2, LBR, LCP1, LCT, LDHA, LDHB, LENG8, LGALS1, LGR4, LIG3, LIMA1, LIMCH1, LIMD1, LINGO4, LLGL1, LMNA, LMTK2, LNPEP, LPP, LRBA, LRCH1, LRCH3, LRP1, LRP1B, LRP8, LRPPRC, LRRC7, LRRFIP1, LRTM3, LSG1, LSM14B, LSR, LTN1, LTV1, LUZP1, LZIC, LZTFL1, LZTS2, M1AP, MACF1, MACROH2A1, MADD, MAEA, MAGEA4, MAGEB2, MAGED1, MAGED2, MAGI1, MALT1, MAP1B, MAP2, MAP3K20, MAP4, MAP4K4, MAP4K5, MAP7D3, MAPK1, MAPRE1, MAPRE2, MAPT, MARF1, MARK2, MAST2, MAST4, MASTL, MATR3, MAVS, MAZ, MB21D2, MCAM, MCCC1, MCCC2, MCRIP1, MDH2, MED1, MELK, METTL2B, MGA, MIA3, MICAL3, MICALL1, MICALL2, MIOS, MIS18A, MISP, MITF, MLH1, MLXIP, MOB3A, MOCS2, MON2, MPRIP, MRC2, MRE11, MROH2B, MRTFB, MSN, MSRB3, MSTO1, MTAP, MTCL1, MTHFD1, MTMR14, MTMR6, MTR, MUC16, MYCBP2, MYDGF, MYH1, MYH14, MYH6, MYH7B, MYH9, MYL12B, MYL6, MYLK, MYO1B, MYO1C, MYO1E, MYO5A, MYO6, MYO9B, MYOF, MYRF, N4BP1, N4BP2, NAA30, NAA35, NAA50, NACA, NANP, NAP1L1, NAP1L4, NARS1, NASP, NAV1, NAV3, NBAS, NBR1, NCAPD2, NCAPG, NCAPH, NCK1, NCK2, NCKAP5L, NCOA7, NDC80, NDE1, NDRG1, NDRG2, NECAP1, NECAP2, NECTIN2, NECTIN3, NEDD1, NEDD4, NEDD4L, NEK1, NEK9, NELFCD, NES, NEXN, NF1, NF2, NFAT5, NFATC1, NFKB1, NFKB2, NFKBIB, NFKBIE, NHERF1, NHLRC2, NHSL3, NIBAN2, NIN, NIPAL4, NMT1, NNMT, NOB1, NONO, NOP56, NOS1, NOXA1, NPEPPS, NPLOC4, NPM1, NPM3, NR3C1, NRBF2, NSF, NSFL1C, NT5C2, NUCKS1, NUCLEOLIN, NUDC, NUDCD3, NUDT2, NUDT5, NUFIP2, NUMA1, NUMB, NUMBL, NUP107, NUP133, NUP160, NUP214, NUP37, NUP43, NUP50, NUP54, NUP62, NUP85, NUP88, NUP93, NUP98, OCIAD1, OCRL, OFD1, OGA, OGT, OLA1, OPTN, ORC2, OSBPL10, OSBPL11, OXSR1, P4HB, PA2G4, PABPC1, PABPC4, PACS1, PACSIN2, PAGE2, PAICS, PAIP1, PAK2, PALD1, PALLD, PALM, PALM2AKAP2, PALS1, PAN2, PAPOLB, PAPOLG, PAPSS1, PARP1, PARP10, PARP12, PARP14, PARP4, PARP9, PARVA, PASK, PATJ, PATL1, PBK, PC, PCBP1, PCBP2, PCCA, PCCB, PCLAF, PCLO, PCMT1, PCNP, PCNT, PDAP1, PDCD4, PDCD5, PDCD6IP, PDCL, PDE5A, PDIA3, PDIA4, PDIA6, PDLIM3, PDLIM4, PDLIM5, PDLIM7, PDS5A, PDXDC1, PDZD4, PDZRN3, PEA15, PEAK1, PELP1, PEPD, PES1, PEX1, PEX14, PEX19, PEX5, PFAS, PFKFB2, PFKL, PGAM1, PGRMC2, PHACTR4, PHAX, PHB2, PHGDH, PHKA1, PHLDB1, PHLDB2, PICALM, PIH1D1, PIK3AP1, PIK3C2A, PIK3C2B, PIK3C3, PIK3CA, PIKFYVE, PINX1, PIP4K2A, PIP4K2C, PKD1, PKM, PKN2, PKP2, PKP3, PLAA, PLCB2, PLEC, PLEK2, PLEKHA1, PLEKHA5, PLEKHG1, PLEKHG3, PLEKHM1, PLEKHO2, PLIN3, PLS1, PLS3, PLXNA2, PNN, PNPLA6, POC5, PODXL, POLA1, POLH, POLR2B, PPFIA1, PPFIA4, PPFIBP1, PPIA, PPIB, PPID, PPM1B, PPM1H, PPME1, PPP1CA, PPP1CB, PPP1R12A, PPP1R13B, PPP1R13L, PPP1R16A, PPP1R16B, PPP1R18, PPP1R2, PPP1R37, PPP1R9A, PPP1R9B, PPP2R2A, PPP2R3A, PPP2R5C, PPP2R5D, PPP2R5E, PPP3CA, PPP4R1, PPP6R1, PPP6R2, PPP6R3, PRDM16, PRDX1, PRDX2, PRDX3, PRDX6, PREX1, PRIM2, PRKAB1, PRKAR2A, PRKDC, PRMT7, PRMT9, PRPF8, PRRC1, PRRC2A, PRRC2B, PRRC2C, PRUNE1, PSD3, PSMC2, PSMC3, PSMD1, PSMD12, PSMD2, PSMD3, PSMD4, PSMD8, PSME1, PSME2, PSPC1, PTBP1, PTK2, PTK2B, PTPN1, PTPN11, PTPN12, PTPN13, PTPN14, PTPN23, PUF60, PUM1, PXN, PYCR1, PYGL, PYM1, QPRT, R3HCC1L, R3HDM1, RAB11A, RAB11FIP1, RAB11FIP2, RAB1B, RAB3GAP1, RAB3GAP2, RAB3IL1, RAB7A, RABEP1, RABGAP1, RABGAP1L, RABL6, RACK1, RAD18, RAI14, RALGAPA1, RAN, RANBP1, RANBP10, RANBP2, RANBP3, RANBP6, RANGAP1, RAPGEF2, RAPH1, RARS1, RASA1, RASAL2, RASSF2, RASSF5, RASSF8, RB1CC1, RBBP7, RBM10, RBM11, RBM19, RBM27, RBM39, RBMS2, RBMX, RBSN, RC3H1, RCC2, RDX, REEP4, RELA, RELL1, REPS1, RER1, RFC4, RGPD5, RHOT2, RIC8A, RICTOR, RIGI, RIMS1, RINT1, RIPK1, RIPK2, RLF, RNF103, RNF213, RNF214, ROBO1, ROCK2, ROR2, RPAP2, RPAP3, RPGRIP1L, RPL10, RPL11, RPL13, RPL14, RPL15, RPL17, RPL18, RPL18A, RPL19, RPL22, RPL23, RPL24, RPL27, RPL27A, RPL29, RPL3, RPL4, RPL5, RPL6, RPL7, RPL7A, RPL8, RPLP2, RPRD2, RPS11, RPS15A, RPS2, RPS23, RPS24, RPS3, RPS3A, RPS4X, RPS6, RPS6KA1, RPS6KB1, RPS6KC1, RPS7, RPS8, RPUSD2, RRBP1, RRM2, RRM2B, RTCB, RTN3, RTN4, RUFY1, RUFY2, RUSC2, RUVBL1, RUVBL2, RYR1, RYR2, S100A10, S100A11, S100Z, SACK1G, SAMD9, SAMD9L, SAP130, SAP30BP, SART1, SASS6, SBNO1, SCAMP1, SCAMP3, SCARF2, SCEL, SCFD1, SCN2A, SCYL1, SCYL2, SCYL3, SDAD1, SDCBP, SDR16C5, SEC13, SEC23IP, SEC24A, SEC24B, SEC31A, SECISBP2, SEH1L, SEMA4C, SENP2, SERBP1, SETD2, SF1, SF3A3, SF3B1, SF3B2, SF3B3, SFPQ, SH3BP2, SH3BP5L, SH3D19, SH3GL1, SH3KBP1, SH3PXD2B, SH3RF1, SHANK1, SHANK2, SHC1, SHCBP1, SHROOM1, SHROOM2, SHROOM3, SHTN1, SIK2, SIN3A, SIPA1, SIPA1L1, SIPA1L3, SIX4, SKA3, SLAIN2, SLC12A4, SLC12A7, SLC16A1, SLC1A5, SLC25A3, SLC25A5, SLC25A6, SLC2A3, SLC30A6, SLC35A2, SLC38A1, SLC38A2, SLC3A2, SLC4A7, SLC6A8, SLITRK4, SLK, SMAP1, SMAP2, SMCR8, SMG7, SMG9, SMNDC1, SMPD4, SNAP23, SNAP29, SND1, SNRPD1, SNRPD2, SNRPD3, SNRPE, SNW1, SNX1, SNX12, SNX2, SNX29, SNX3, SNX4, SNX5, SNX6, SNX7, SNX8, SNX9, SON, SORBS1, SORBS3, SOWAHC, SOX9, SPAG1, SPAG5, SPART, SPDL1, SPECC1, SPECC1L, SPEG, SPICE1, SPTA1, SPTAN1, SPTBN1, SQSTM1, SRCIN1, SRGAP2, SRP54, SRP68, SRP72, SRPK2, SRSF11, SRSF7, SSH1, SSH2, SSH3, SSX2IP, ST13, ST7, STAG1, STAG2, STAM, STAM2, STAMBP, STAT1, STAT2, STAT3, STAT5A, STAT6, STAU1, STAU2, STEAP3, STIP1, STK11, STK11IP, STK24, STK38, STK38L, STMN1, STRAP, STRIP1, STRIP2, STRN, STRN3, STRN4, STX10, STX12, STX5, STX6, STX7, STX8, STXBP4, SUGT1, SULT1C4, SUMO1, SURF4, SVIL, SWAP70, SYAP1, SYCE1, SYDE1, SYMPK, SYNCRIP, SYNE2, SYNJ1, SYNJ2, SYNPO, SYNRG, SYTL4, SZT2, TAB2, TACC1, TACC3, TAF1, TAF6, TAF7, TAGLN, TAGLN2, TANC1, TANC2, TANGO6, TANK, TAOK3, TARDBP, TARS1, TASOR, TASOR2, TBC1D1, TBC1D15, TBC1D2, TBC1D23, TBC1D25, TBC1D2B, TBC1D5, TBC1D8, TBCB, TBCD, TBCE, TBK1, TBKBP1, TCHP, TCOF1, TCP1, TEP1, TERF2, TEX2, TEX9, TFCP2, TFE3, TFEB, TFG, TFIP11, TFRC, TGFB1I1, THADA, THOP1, THRAP3, THUMPD3, TIGAR, TIPRL, TJP1, TJP2, TK1, TKT, TLE3, TLK1, TLN1, TLR10, TMEM184B, TMEM33, TMEM87A, TMF1, TMOD3, TMPO, TMSB4X, TNIK, TNIP1, TNPO1, TNPO2, TNRC6A, TNRC6B, TNRC6C, TNS1, TNS3, TOM1, TOX4, TP53BP2, TPD52, TPD52L2, TPM3, TPR, TPX2, TRAPPC9, TRIM25, TRIM26, TRIM36, TRIM37, TRIM38, TRIM47, TRIM56, TRIO, TRIP10, TRIP11, TRIP4, TRIP6, TRMT6, TRPM7, TSC1, TSC22D4, TSN, TTC1, TTC28, TTC4, TTC9C, TTF2, TTK, TTLL5, TTN, TUBA1B, TUBA1C, TUBA3E, TUBB, TUBB3, TUBB6, TUBGCP2, TUBGCP3, TUFM, TUT4, TWF1, TWF2, TXLNA, TXN, TXNDC12, TXNDC9, TXNL1, TYMS, U2SURP, UBA1, UBA6, UBAP1, UBAP2, UBAP2L, UBC, UBE2M, UBE2O, UBE2V1, UBE3A, UBFD1, UBIAD1, UBP1, UBR4, UBXN2B, UBXN6, UFD1, ULK1, UNC13B, UNC13D, UNC45A, UNK, UPF1, UQCRC1, URI1, USO1, USP10, USP13, USP14, USP15, USP24, USP32, USP34, USP36, USP47, USP5, USP54, USP8, USP9X, UTRN, VAMP2, VANGL1, VANGL2, VAPB, VARS1, VASP, VAT1, VBP1, VCL, VCP, VCPIP1, VDAC1, VDAC2, VDAC3, VIM, VIPAS39, VPS13C, VPS25, VPS33A, VPS33B, VPS45, VPS50, VPS51, VPS54, VPS8, VRK2, VTI1B, WAPL, WARS1, WASF2, WASHC2C, WASHC4, WASHC5, WBP11, WDFY1, WDHD1, WDR11, WDR33, WDR36, WDR43, WDR44, WDR45, WDR70, WDR81, WIPF2, WIPI1, WIPI2, WNK1, WNK3, WNK4, WWC2, WWC3, WWOX, XIAP, XIRP2, XRCC6, XRN1, YAP1, YARS1, YES1, YKT6, YTHDC2, YTHDF1, YTHDF2, YTHDF3, YWHAB, YWHAE, YWHAQ, YWHAZ, ZBTB21, ZBTB33, ZC2HC1A, ZC3H11A, ZC3H13, ZC3H14, ZC3H15, ZC3H7A, ZC3HAV1, ZDBF2, ZDHHC5, ZEB1, ZFAND4, ZFP36L1, ZFR, ZFYVE1, ZFYVE16, ZFYVE19, ZGRF1, ZNF185, ZNF224, ZNF280C, ZNF451, ZNF532, ZNF598, ZNF609, ZNF622, ZNHIT6, ZRANB2, ZSCAN21, ZW10, ZYX
